Gene lists read by software from the paper's tables and supplementary files (Rummagene). Names were converted to human gene symbols, whatever the organism studied; row order is not kept.

Genes (6): IL1R1, TNFRSF1A, TNFRSF1B, GAPDH, IL1R2, TNFAIP3
Column: 1476-4598-9-1.nxml--Gene
Caption: instruction. RT-PCR was carried out using standard procedures with the primers listed in Table **1**  Oligonucleotide primers used in RT-PCRTNFR1TNFR2IL1R1IL1R2C/EBPβ (NF-IL6)IL1αA20EBNA1GAPDH

Paper: PMC2818691
